Paper: PMC7494643
Gene lists read by software from the paper's tables and supplementary files (Rummagene). Names were converted to human gene symbols, whatever the organism studied; row order is not kept.

Column: v1.xml-Table_1-FGF_subfamily
Genes (12): FGF5 FGF7 FGF2 FGF16 FGF17 FGF20 FGF21 FGF23 FGF18 FGF6 FGF22 FGF10

Column: v1.xml-Table_1-FGF
Genes (6): FGF3 FGF1 FGF8 FGF9 FGF19 FGF4
